Paper: PMC12042437
Source: Rummagene, which extracts columns of genes from supplementary tables. Genes are given as human symbols even where the study used another organism, and not in the table's order.

Column: 12967_2025_6502_MOESM7_ESM.docx-0-Antibody
Genes (8): KLF5 POU5F1 PARP1 SOX2 GAPDH KLF4 BAX BCL2
